Paper: PMC12356719 (part 1 of 2)
Gene lists read by software from the paper's tables and supplementary files (Rummagene). Names were converted to human gene symbols, whatever the organism studied; row order is not kept.

Column: 12015_2025_10906_MOESM2_ESM.xlsx-Sheet1-gene_name
Genes (649): A1BG, ABLIM1, ABLIM2, ABTB2, ACE, ACP5, ACSM5, ACSS1, ACTG2, ADAMTS1, ADAMTS15, ADAMTS3, ADAMTS5, ADAP1, ADCY1, ADCYAP1R1, ADGRD1, ADH1B, ADRA2A, AFAP1L1, AGTR1, AIF1L, AK4, AKAP19, AKNA, AKR1C2, AMOT, ANGPT1, ANGPTL2, ANGPTL4, ANKRD33B, ANKRD37, ANLN, ANO4, ANXA10, ANXA3, AOC3, APCDD1, APCDD1L, APLP1, APOBEC3B, APOC1, APOD, APOE, APOL4, APOL6, AQP11, AQP3, ARHGAP11A, ARHGAP22, ARHGAP26, ARHGAP28, ARHGEF39, ARL6IP1, ASPA, ASPHD1, ASPM, AURKA, B3GALT1, B3GALT4, BAIAP2L1, BCL2, BCL2L11, BCL2L2-PABPN1, BEAN1, BIRC5, BMP4, BMP6, BNIP3, BRSK1, BST2, BUB1, BUB1B, C16orf86, C1QTNF2, C1QTNF6, C1orf115, C2, C4B, CACNA1A, CALCRL, CASP1, CBARP, CCDC102B, CCDC3, CCDC69, CCDC74B, CCL2, CCL28, CCN3, CCN4, CCNA2, CCNB1, CCNB2, CCND1, CCNF, CCR1, CD9, CDA, CDC20, CDC25B, CDC25C, CDC42EP3, CDC50B, CDCA3, CDCA8, CDCP1, CDH2, CDK1, CDKN1C, CDKN2A, CDKN2C, CDKN3, CDON, CELSR3, CENPA, CENPE, CENPF, CENPM, CEP55, CFD, CGNL1, CHN2, CHRDL1, CHST7, CIMAP1B, CIMAP3, CIT, CKAP2, CKAP2L, CKB, CLDN23, CLEC11A, CLIC2, CLIC6, CLSTN2, CMPK2, CNIH3, CNKSR2, CNTN1, COL13A1, COL15A1, COL21A1, COL4A1, COL4A2, COL7A1, COL8A1, COLEC12, COLGALT2, COMP, CPNE7, CPT1B, CPVL, CPXM1, CRIP1, CRISPLD1, CSRP1, CXCL1, CXCL12, CXCL3, CXCL5, CXCL8, CYP19A1, CYP27A1, CYP7B1, CYRIA, DAAM2, DAPK2, DCAF12L2, DCBLD2, DCLK1, DDO, DEPDC1, DEPDC1B, DGKG, DGKI, DLGAP5, DMKN, DNAJB4, DNMT3B, DOCK8, DSP, DTX4, DUSP4, EDA, EEPD1, EFHD1, EFS, EHD3, ELAPOR2, EMILIN2, ENC1, EPB41, EPB41L4A, EPHB2, EPOP, EPSTI1, ERCC6, ESPL1, ETV1, ETV4, ETV7, EVI2B, EYA1, F2RL1, F2RL2, F3, FAM9C, FCRLB, FGD5, FGF1, FGF2, FGF5, FHL1, FHOD3, FIBCD1, FLRT2, FMN2, FMO1, FMO4, FOLR3, FOXC2, FOXD1, FOXL1, FOXM1, FOXO1, FRAS1, FRMPD1, FRMPD4, FSD1, FXYD1, G0S2, GALNT13, GALNT5, GALNT6, GAS2L3, GAS6, GATA2, GBP2, GBP4, GBP5, GDPD5, GIMAP2, GIPC2, GJA3, GLB1L2, GPAT3, GPR155, GPR39, GPR68, GPRC5B, GPX3, GRAMD1B, GREM1, GREM2, GRIN2A, GSDMD, GTSE1, GUCY1A1, GUCY1B1, GYS1, H1-2, H2AC18, H2AC6, H2BC12, H2BC4, H2BC5, H4C8, HAS2, HCAR1, HERC5, HES1, HMGA2, HMMR, HMOX1, HOXB5, HRK, HSPA12B, HSPA2, HSPB6, HSPB7, HTR2B, HTRA3, HUNK, HYAL3, IDO1, IFIH1, IFITM1, IGF2, IGF2BP3, IL17RD, IL18R1, IL33, IL6R, IL7, IMPA2, INHBA, INKA2, INPP4B, INSYN2B, IQGAP3, IRF4, ITGA2, ITIH5, ITPKB, JAG1, KALRN, KCNA1, KCNA3, KCNC4, KCNK6, KCNN4, KDELR3, KHDRBS3, KHK, KIAA0040, KIF11, KIF14, KIF15, KIF18A, KIF18B, KIF20A, KIF20B, KIF23, KIF2C, KIF4A, KIFC1, KIZ, KLF8, KNL1, KPNA2, KRT18, KYNU, L1CAM, LACC1, LAMC2, LBR, LGI4, LIF, LMNB1, LMO7, LMOD1, LOXL1, LOXL2, LOXL3, LOXL4, LRIG1, LRIG3, LRRC15, LRRC17, LSP1, LY75, LZTS1, MAF, MAFB, MAFF, MALL, MAN1C1, MAP2, MAP3K5, MAP6D1, MARK1, MBNL3, MBOAT1, MCF2L, MET, MFSD2A, MICAL2, MKI67, MLLT11, MMP11, MMP27, MMP3, MND1, MOXD1, MT2A, MTUS1, MX1, MX2, MXD3, MYLIP, MYOZ2, N4BP2L1, NAPRT, NCAPD2, NCAPG, NCAPH, NDC80, NEK2, NEK7, NEURL1B, NLGN1, NLRP10, NPR1, NPTX1, NPTXR, NR2F1, NR3C2, NR4A3, NRCAM, NRXN2, NTM, NTRK2, NUSAP1, NYNRIN, OAS1, OAS3, OGN, OLFML2B, OMD, OMG, OSBP2, P2RX5, P2RX7, P3H2, P4HA1, P4HA3, PANO1, PANX2, PAPLN, PBK, PCDH7, PCDHAC2, PCDHGA4, PCLAF, PCOLCE2, PDCD1LG2, PDE3A, PDGFC, PDGFD, PDGFRL, PDK1, PEG3, PER3, PFKFB4, PFKP, PHF19, PHLDA1, PHLDA2, PHYHD1, PIK3R3, PIM1, PIMREG, PKDCC, PKN3, PLAAT4, PLAT, PLBD1, PLCL1, PLD1, PLEK2, PLEKHG1, PLEKHG3, PLEKHG5, PLEKHN1, PLIN4, PLK1, PLOD2, PLPPR4, PLTP, PLXDC1, PLXNA3, PLXNA4, PLXNB3, PLXNC1, PMEPA1, PNMA8B, PORCN, PPL, PPM1L, PPP1R3C, PRC1, PREX1, PRKN, PRR11, PRR7, PRRX2, PRSS53, PRXL2A, PSG1, PSMB9, PSRC1, PTCHD4, PTGER2, PTGFR, PTGIR, PTGS1, PTHLH, PTPRB, PTPRF, PTPRN2, PTPRR, PYHIN1, QPCT, QPCTL, RAB3A, RAB3B, RAB42, RAC2, RACGAP1, RAI14, RAI2, RAMP1, RASSF7, RCAN2, REPS2, RETREG1, REV3L, RGMA, RGS4, RIPK3, RIPOR3, RNF182, RSAD2, RSPO3, RTP4, RUBCNL, RUMY2, RUMY3, RUMY4, S1PR3, SACK1D, SAPCD2, SBSN, SCARA5, SCARF1, SCG5, SDK1, SECTM1, SELENOP, SEMA3D, SEMA4D, SEMA7A, SERINC2, SERPINB2, SERPINB7, SERPINB9, SERPINE1, SERPINE2, SEZ6L2, SFRP1, SFRP2, SGIP1, SGO1, SHANK2, SHC3, SHC4, SIPA1L2, SIPA1L3, SKA1, SLC12A5, SLC16A3, SLC16A6, SLC17A9, SLC19A3, SLC1A1, SLC1A2, SLC1A7, SLC20A1, SLC22A4, SLC27A3, SLC2A1, SLC38A5, SLC40A1, SLC4A4, SLC6A17, SLC8A1, SLC9A7, SLC9A9, SLITRK4, SMIM3, SMYD3, SNED1, SORBS1, SOX5, SOX9, SPAG4, SPAG5, SPATA13, SPC24, SPC25, SPMIP4, SPP1, SPRED3, SPRN, SPRY4, SRGN, STAG3, STARD9, STC1, STEAP4, STMN1, STOM, STON2, STUM, SULF1, SULT1A1, SYNE2, SYPL2, TACC3, TAF9B, TCAF2, TEK, TENM4, TENT5B, TFPI2, TGFBI, TGM2, THBS1, THRB, TIPE1, TJP2, TLCD4, TMCC3, TMEM158, TMEM171, TMT1A, TNFAIP6, TNFRSF10D, TNFSF10, TNNT3, TOP2A, TOX, TPM1, TPX2, TRIM67, TROAP, TRPA1, TSPAN11, TTK, TWIST1, UBASH3B, UBE2C, UCHL1, VEGFA, VEGFD, VIT, VSTM2L, VTN, WDR62, WNK4, WNT5A, WNT5B, XDH, XPNPEP2, ZNF257, ZNF365, ZNF704, ZNF727

Column: 12015_2025_10906_MOESM3_ESM.xlsx-Sheet1-gene_name
Genes (1070): A1BG, ABAT, ABCA6, ABCC11, ABLIM1, ABTB2, ACACB, ACBD4, ACE, ACLY, ACSS1, ACTN1, ADAM23, ADAMTS1, ADAMTS10, ADAMTS12, ADAMTS14, ADAMTS4, ADAMTS9, ADCY1, ADD2, ADGRA2, ADGRD1, ADGRG1, ADGRL1, ADH1B, ADIRF, ADRA2A, AEBP1, AGMAT, AGT, AIF1L, AK4, AKAP6, AKNA, ALG10, ALS2CL, AMOT, AMPD3, ANGPTL2, ANGPTL4, ANK3, ANKRD33, ANKRD34A, ANKRD35, ANKRD37, ANKRD53, ANLN, ANO7, ANP32E, ANXA10, ANXA3, AOC3, APBA2, APCDD1, APLP1, APOBEC3B, APOC1, APOE, APPL2, AQP11, AR, ARF4, ARHGAP11A, ARHGAP11B, ARHGAP19, ARHGAP22, ARHGAP26, ARHGAP28, ARHGAP44, ARHGEF39, ARNT2, ARPIN, ARSI, AS3MT, ASF1B, ASPHD1, ASPM, ATAD2, ATAD3B, ATAD5, ATP2A3, ATP2B1, AURKA, AURKB, AVPI1, B3GALT4, B3GAT3, B3GNT8, B4GALT7, BAALC, BAIAP2L1, BARD1, BBC3, BCAR3, BCL2, BCL2L11, BCL2L2-PABPN1, BDKRB1, BGN, BHLHE41, BIRC5, BLM, BMP4, BMP6, BNIP3, BRCA1, BRCA2, BRIP1, BRME1, BUB1, BUB1B, C11orf24, C16orf86, C18orf54, C1QTNF2, C1R, C1orf53, C2, C21orf58, C3, C4A, C4B, C5, C8orf88, CA12, CACNA1A, CALCRL, CALHM2, CAMK4, CAP2, CARD10, CBARP, CBX7, CCDC102B, CCDC121, CCDC15, CCDC152, CCDC69, CCL2, CCL28, CCN5, CCNA2, CCNB1, CCNB2, CCND1, CCNE2, CCNF, CCP110, CD163, CD34, CD36, CDA, CDC20, CDC25B, CDC25C, CDC45, CDC50B, CDC6, CDCA2, CDCA3, CDCA4, CDCA5, CDCA7, CDCA8, CDCP1, CDK1, CDK2, CDKL3, CDKN1B, CDKN1C, CDKN2A, CDKN2C, CDKN3, CDT1, CELF2, CELSR1, CENPA, CENPE, CENPF, CENPH, CENPI, CENPK, CENPM, CENPO, CENPP, CENPQ, CENPU, CENPW, CEP128, CEP152, CEP55, CEP57, CEP95, CFD, CHAF1A, CHAF1B, CHCHD10, CHPF2, CHST11, CHTF18, CIMAP1B, CIMAP3, CIP2A, CIT, CKAP2, CKAP2L, CKB, CKS1B, CLCA2, CLCN4, CLIC6, CLSPN, CNIH3, CNKSR2, COBLL1, COL13A1, COL14A1, COL21A1, COL27A1, COL6A3, COL7A1, CORO2A, COX7A1, CPA4, CPEB3, CPNE7, CPPED1, CPT1B, CPXM1, CPZ, CRABP2, CREB3L4, CRIP1, CSRP1, CSRP2, CXCL1, CXCL11, CXCL12, CXCL3, CXCL5, CYCS, CYP19A1, CYP1B1, CYP27A1, CYP7B1, DAPK2, DBF4, DBP, DCAF12L2, DCBLD2, DCLK1, DDIAS, DEK, DEPDC1, DEPDC1B, DEPP1, DGKG, DHFR, DIAPH3, DIRAS1, DIRAS3, DLGAP1, DLGAP5, DMKN, DNA2, DNAH5, DNAJB4, DNALI1, DNM1, DPYSL4, DSN1, DSP, DTL, DUT, DYNC2I2, E2F1, E2F2, E2F7, E2F8, EDA, EDIL3, EEF1AKMT4, EEIG2, EEPD1, EFS, EGFL6, EGFLAM, EGR2, EGR3, EHD3, ELAPOR2, ELL2, ELN, EME1, EME2, EMP2, ENDOD1, ENO2, ENPP5, ENTPD7, EPDR1, EPHB1, EPHB2, EPOP, ERCC6L, ESCO2, ESPL1, EVC2, EVI2A, EVI2B, EXO1, EXOSC4, EYA1, EZH2, F3, FABP3, FAM111A, FAM111B, FAM216A, FANCA, FANCD2, FANCG, FANCI, FASN, FAXDC2, FBLN7, FBXO32, FBXO41, FBXO5, FCRLA, FCRLB, FERMT1, FES, FGD5, FGF1, FGF5, FHOD1, FIBIN, FIRRM, FKBP14, FKBP5, FLNB, FLNC, FLRT2, FMN2, FMO1, FMO4, FNDC1, FOLR3, FOS, FOSB, FOXC2, FOXD1, FOXL1, FOXM1, FOXO1, FOXP2, FRAS1, FRAT1, FRMPD1, FSBP, FUZ, FXYD1, GAL, GALNT13, GALNT15, GALNT18, GALNT5, GALNT6, GAS2L3, GATA2, GBGT1, GDF11, GDPD5, GFRA2, GINS1, GINS2, GINS4, GIPC2, GJA3, GLB1L2, GMNN, GPAT3, GPC3, GPR146, GPR155, GPR39, GPR68, GPRASP1, GPRC5B, GPSM2, GRAMD1B, GREM2, GRIA3, GRPEL1, GSAP, GTSE1, GUCY1A1, GUCY1B1, GUSB, GYS1, H1-0, H1-10, H1-2, H2AC18, H2AC6, H2AX, H2AZ1, H2AZ2, H2BC12, H2BC21, H2BC4, H2BC5, H4C8, HACD1, HAS2, HASPIN, HAUS4, HAUS5, HBEGF, HDAC5, HECW2, HELLS, HERC5, HES1, HIF1A, HILPDA, HIRIP3, HJURP, HMCN1, HMGA2, HMGB2, HMGN2, HMMR, HMOX1, HMOX2, HOMER1, HOXB5, HOXB6, HOXC4, HRK, HSPA12B, HSPA2, HSPB1, HSPB6, HSPB7, HTR2B, HUNK, HYAL3, HYKK, ICAM1, ICAM2, ID1, IER2, IFITM10, IGF2BP3, IGFLR1, IL12A, IL13RA2, IL17RD, IL33, IL36B, IMPA2, INAFM2, INCENP, INHBA, INKA2, INSYN2B, IQCC, IQGAP3, IRAG1, IRF2BPL, IRF4, IRS2, IRX1, ITGA10, ITGA11, ITGA2, ITGA3, ITGA5, ITGA7, ITGB3, ITGB8, ITIH5, ITPKB, JAG1, JAK3, JAM2, JUP, KCNA3, KCNC4, KCNJ12, KCNJ2, KCNK6, KCNN4, KCNS2, KCNT2, KDELR3, KHK, KIAA0040, KIF11, KIF14, KIF15, KIF18A, KIF18B, KIF20A, KIF20B, KIF22, KIF23, KIF24, KIF26B, KIF2C, KIF4A, KIFC1, KIZ, KLF15, KLF5, KLHDC7B, KLHDC8B, KLHL24, KLHL35, KNL1, KNTC1, KRT18, KYNU, L1CAM, LACC1, LAMA5, LAMC2, LAYN, LBH, LBR, LDB2, LDHA, LIF, LIG1, LIMS4, LIN7A, LIN7B, LIN9, LIPE, LMNB1, LMOD1, LOXL2, LOXL4, LPCAT4, LRIG1, LRIG3, LRP8, LRRC17, LRRC75A, LRRCC1, LRRK2, LSP1, LSR, LY6K, LYN, MAD2L1, MAF, MAFF, MAGED1, MAMSTR, MAP2K3, MAP2K6, MAP6D1, MARCHF3, MARCHF9, MARCKSL1, MASTL, MATCAP2, MBNL3, MBOAT1, MCAM, MCF2L, MCM10, MCM2, MCM3, MCM4, MCM5, MCM7, MCM8, MCOLN2, MCRIP2, MCTP2, MELK, MEOX2, MESP2, MEST, MET, MFAP4, MFSD2A, MICA, MIF4GD, MIS18BP1, MITF, MKI67, MLLT11, MMP11, MMP15, MMP3, MMS22L, MND1, MNMIP1, MNS1, MOXD1, MPZL3, MRPL17, MT-ND1, MTBP, MTFR2, MTUS1, MXD3, MYBL1, MYBL2, MYCBP, MYLIP, MYOZ2, N4BP2L1, NABP1, NACAD, NAPRT, NASP, NCAPD2, NCAPD3, NCAPG, NCAPG2, NCAPH, NDC80, NEIL3, NEK10, NEK2, NEMP2, NEURL1B, NEURL2, NFASC, NFIB, NHSL1, NHSL2, NIBAN2, NIM1K, NLRP10, NMNAT2, NOL6, NOP16, NPR1, NPTXR, NR1D2, NR3C2, NR4A1, NR4A3, NRCAM, NRM, NRXN2, NSD2, NTRK2, NUF2, NUSAP1, NXPH4, NYNRIN, OGN, OIP5, OMD, OMG, ORC1, ORC6, OSBP2, OSBPL7, OSTM1, OTUD1, P2RX5, P2RX7, P2RY11, P3H2, P4HA3, PAIP2B, PAM16, PANO1, PANX2, PAPLN, PAPSS2, PAQR4, PAQR8, PARP1, PAX8, PBK, PBX1, PCDHAC2, PCDHGA2, PCDHGA4, PCDHGC5, PCLAF, PCNA, PCOLCE2, PDCD1LG2, PDGFRL, PDK1, PDK4, PDLIM4, PEG3, PER3, PFKFB4, PFKP, PHF19, PHF7, PHGDH, PHLDA1, PHLDA2, PIM1, PIMREG, PITX2, PKMYT1, PKN3, PLA2G15, PLAT, PLBD1, PLCE1, PLCL1, PLD1, PLEKHG1, PLEKHG3, PLEKHG4, PLEKHG5, PLEKHN1, PLK1, PLK4, PLOD2, PLTP, PLXDC2, PLXNA3, PLXNB3, PLXNC1, PM20D2, PMP22, PNMA8B, PNP, POC1A, PODN, POFUT2, POLA1, POLD1, POLD3, POLE, POLE2, POLQ, POU2F2, POU6F1, PPARGC1B, PPFIA3, PPIF, PPL, PPM1D, PPM1H, PPM1L, PPP1R3C, PRAG1, PRC1, PREX1, PRIM1, PRKN, PRNP, PROSER2, PRR11, PRR7, PRX, PRXL2A, PSIP1, PSMC3IP, PTCHD4, PTGER2, PTGFR, PTGIR, PTHLH, PTPN1, PTPN12, PTPRB, PTPRF, PTPRR, PTRH2, PTS, PTTG1, PVR, PXK, PXYLP1, PYGM, QPCT, QPCTL, QPRT, RAB3A, RAB3B, RAB43, RAC2, RACGAP1, RAD51, RAD51AP1, RAD54L, RADIL, RAI14, RAI2, RARRES2, RASSF7, RBL1, RBP4, RDH5, RECQL4, RELT, REPS2, RETREG1, REV3L, REXO5, RFC3, RFC4, RFC5, RGCC, RGMA, RGS3, RGS4, RGS9, RHBDL2, RIPOR3, RMI1, RMI2, RNASEH2A, RNF144A, RNF182, RPS6KA5, RRM1, RRM2, RRP12, RSPO3, RTKN2, RTN4RL2, RUBCNL, RUMY2, RUMY3, RUMY4, S100A3, SACK1D, SAPCD2, SASS6, SCCPDH, SCG2, SCUBE2, SDC1, SEC61G, SEMA3D, SEMA7A, SERINC2, SERPINB2, SERPINB7, SERPINB9, SERPINE1, SERPINE2, SERPINF1, SETDB2, SFRP2, SGO1, SGO2, SHANK2, SHB, SHC4, SHCBP1, SHMT1, SIPA1L2, SKA1, SKA3, SLC12A5, SLC12A8, SLC16A3, SLC16A6, SLC16A9, SLC17A9, SLC19A3, SLC1A1, SLC1A7, SLC22A4, SLC25A22, SLC26A4, SLC27A1, SLC27A3, SLC28A3, SLC29A4, SLC2A1, SLC2A12, SLC2A5, SLC2A6, SLC35E4, SLC37A4, SLC40A1, SLC43A1, SLC46A1, SLC46A3, SLC4A8, SLC68A1, SLC6A17, SLC9A5, SLC9A9, SLFN13, SLITRK4, SMAD6, SMAD9, SMAGP, SMC2, SMC3, SMC4, SMIM3, SMTN, SMURF2, SNCG, SNRPA1, SNRPN, SNX22, SORBS1, SOS1, SOX4, SOX9, SP4, SPAG5, SPATA13, SPATA6, SPC24, SPC25, SPMIP4, SPOCD1, SPON1, SPP1, SPRED3, SPRN, SPTBN4, SRGN, SSR3, STAG3, STAT4, STC1, STC2, STIL, STMN1, STON2, STUM, STX1A, SUGCT, SULT1A1, SULT4A1, SUSD3, SV2A, SVEP1, SYNE2, TACC3, TAF13, TAF9B, TBC1D8, TBX2, TCAF2, TCF19, TCF4, TEDC2, TENT5B, TFEB, TFPI2, TGFB2, TGFBI, TGIF2, TGM2, THBD, THBS3, THBS4, THOC6, THRB, THY1, TICRR, TIMELESS, TIPE1, TK1, TLCD4, TLE2, TM4SF1, TM7SF2, TMEM106A, TMEM106C, TMEM158, TMEM171, TMEM217, TMEM233, TMEM97, TMPO, TMT1A, TNFAIP3, TNFSF10, TNNT3, TOMM5, TOP2A, TOX, TP53I11, TPX2, TRAIP, TRANK1, TRIM59, TRIM67, TRIP13, TRNP1, TROAP, TRPV2, TSPAN10, TSPYL2, TTK, TUBA4A, TUBB2A, TUBB2B, TUBB3, TWIST1, TYMS, UAP1, UBASH3B, UBE2C, UBE2T, UBR7, UCHL1, UCP2, UHRF1, ULBP2, ULBP3, UNC5B, UQCC5, USP1, USP51, UXS1, VEGFA, VEGFC, VGLL3, VIT, VSTM2L, VTN, WDHD1, WDR62, WDR76, WEE1, WNK4, WNT5A, WNT5B, WWC1, XDH, XG, XIRP1, XRCC2, XRCC3, XYLT2, YPEL1, ZBED3, ZBTB10, ZC3HAV1L, ZCCHC14, ZFPM2, ZGRF1, ZNF229, ZNF365, ZNF367, ZNF432, ZNF436, ZNF470, ZNF519, ZNF521, ZNF578, ZNF593, ZNF610, ZNF704, ZNF727, ZNF841, ZNF90, ZSWIM5, ZWINT

Column: 12015_2025_10906_MOESM4_ESM.xlsx-Sheet1-gene_name
Genes (1343): A1BG, ABCA6, ABCC3, ABCE1, ABHD17C, ABLIM1, ABLIM2, ABLIM3, ABTB2, ACBD4, ACE, ACKR3, ACP3, ACTG2, ACTN1, ADAM33, ADAMTS1, ADAMTS10, ADAMTS12, ADAMTS15, ADAMTS4, ADAMTS6, ADAMTSL4, ADARB1, ADAT2, ADCY3, ADGRA2, ADGRD1, ADGRF5, ADGRG1, ADGRL2, ADH1B, ADIRF, ADM2, ADTRP, AEBP1, AGAP5, AGMAT, AHNAK2, AHRR, AIF1L, AJUBA, AKR1B1, ALDH1A3, ALDH1L2, ALDH2, ALPK2, AMOT, AMPD2, AMPD3, AMPH, ANGPT1, ANGPTL2, ANGPTL4, ANK1, ANK3, ANKRD33B, ANKRD34A, ANKRD35, ANLN, ANO7, ANXA3, APBA2, APCDD1, APOBEC3B, APOD, APOE, APPL2, AQP11, AR, ARF4, ARHGAP18, ARHGAP22, ARHGAP26, ARHGAP28, ARHGAP31, ARHGAP44, ARHGDIB, ARHGEF28, ARHGEF3, ARHGEF39, ARL4C, ARPIN, ARRDC4, ARSB, ARSG, AS3MT, ASAP3, ASF1B, ASPHD1, ASPM, ATAD2, ATAD3B, ATP2A3, ATP2B1, ATP9A, AURKB, AUTS2, AVPI1, AXIN2, B3GALT1, B3GALT4, B3GNT8, B4GALT7, BAG3, BAIAP2L1, BAMBI, BARD1, BASP1, BBC3, BCCIP, BCL2, BCL2L11, BCL2L2, BCL2L2-PABPN1, BDKRB1, BEND3, BHLHE41, BICC1, BIRC3, BIRC5, BLM, BMP4, BMP6, BMPER, BNC1, BNIP3, BOC, BOLA2, BOLA2B, BOP1, BRCA1, BRIP1, BRME1, BTG2, BUB1B, BYSL, C11orf24, C1QTNF1, C1QTNF2, C1R, C1orf21, C21orf58, C21orf91, C3, C4A, C4B, C4orf46, C5, C6orf132, C8orf88, CACFD1, CACNA1A, CACNA1C, CALCRL, CALHM2, CAMK1D, CAMK2N1, CAMK4, CAP2, CAPS, CARHSP1, CBR3, CBX7, CCDC121, CCDC15, CCDC152, CCDC169, CCDC69, CCDC74B, CCDC85C, CCDC86, CCDC9B, CCL2, CCL26, CCL28, CCN5, CCNA2, CCNB2, CCND1, CCNE2, CCNF, CCNG2, CCR10, CD34, CD36, CD72, CD82, CD83, CDA, CDC25B, CDC25C, CDC42EP5, CDC50B, CDC7, CDCA2, CDCA3, CDCA4, CDCA5, CDCA8, CDCP1, CDH13, CDK1, CDKN1C, CDKN2A, CDKN2C, CDKN2D, CDKN3, CDO1, CDON, CDT1, CEBPD, CELF2, CEMIP, CEMIP2, CENPA, CENPF, CENPH, CENPM, CENPP, CENPQ, CENPU, CENPW, CEP55, CERS1, CFB, CFD, CGNL1, CHAC1, CHAF1B, CHCHD10, CHORDC1, CHRD, CHRDL1, CHST11, CHST2, CHST7, CILP, CILP2, CIMAP3, CIT, CITED4, CKAP2, CKAP2L, CLCN4, CLDN23, CLIC3, CLIC6, CLIP2, CLMB, CLSPN, CLSTN2, CMYA5, CNIH3, CNKSR2, CNTN3, CNTNAP1, COA4, COL11A1, COL13A1, COL14A1, COL21A1, COL27A1, COL4A5, COL6A6, COL7A1, COL8A1, COLEC12, COLGALT2, COMP, COTL1, COX20, COX7A1, COXFA4L2, CPA4, CPNE7, CPT1B, CPVL, CPXM1, CREB3, CREB3L4, CREBRF, CRIM1, CRIP1, CRIP2, CRISPLD1, CRISPLD2, CSPG4, CSRP1, CTPS1, CTSH, CTSK, CXCL1, CXCL11, CXCL12, CXCL14, CXCL2, CXCL3, CXCL5, CYBRD1, CYCS, CYP11A1, CYP19A1, CYP26B1, CYP27A1, DACT1, DAPK2, DBNDD2, DBP, DCAF13, DCBLD1, DCBLD2, DCLK1, DCN, DDAH2, DDB2, DDX21, DENND2A, DEPP1, DGAT2, DGKI, DHCR7, DHFR, DHODH, DHRS3, DIAPH3, DKK3, DLGAP5, DMKN, DNA2, DNAH5, DNAJB4, DNAJC12, DNAJC6, DNM1, DPF3, DPH2, DPT, DPYSL3, DPYSL4, DSG2, DSP, DTL, DUSP1, DUT, DYNC2I2, E2F2, E2F5, E2F8, EBF2, EBNA1BP2, ECHDC3, EDA, EDIL3, EDN1, EEF1AKMT4, EEF2KMT, EFNA5, EFNB2, EFR3B, EGFL6, EGFL7, EGR1, EGR2, EGR3, EIF4E3, EIF4EBP3, ELAPOR2, ELFN1, ELL2, ELN, EMB, EME2, EMILIN2, EMP2, ENC1, ENG, ENPP2, ENTPD7, EPB41L4A, EPHA2, EPHB1, EPHB3, EPHB6, EPOP, ERCC2, ERCC6L, ERFE, ERN1, ESCO2, ESPL1, EVA1A, EVA1C, EVC2, EVI2A, EVI2B, EVL, EXO1, EXOSC4, EYA1, EZH2, F10, F2RL2, FABP3, FABP5, FADS3, FAM107B, FAM111B, FAM117B, FAM20A, FAM216A, FAM81A, FAM9C, FANCA, FANCD2, FANCI, FASN, FAT3, FAT4, FAXDC2, FBLN1, FBLN2, FBLN7, FBXO5, FCRLB, FER1L6, FES, FGD5, FGF1, FGF2, FGF5, FGL2, FHL2, FHOD1, FHOD3, FIBCD1, FIBIN, FJX1, FKBP4, FKBP5, FLRT2, FMN2, FMO1, FMO4, FMO5, FMOD, FNDC5, FOLR3, FOS, FOSB, FOSL1, FOXC1, FOXC2, FOXD1, FOXF2, FOXM1, FOXN3, FOXO1, FOXP1, FOXP2, FRAS1, FRAT1, FRMD4A, FRMPD1, FRRS1, FXN, FZD7, GAB1, GABRE, GADD45G, GALE, GALNT13, GALNT15, GALNT18, GALNT5, GALNT6, GAREM1, GATA2, GATA6, GBP2, GCNT3, GDPD5, GFPT1, GGT5, GIPC2, GJA3, GLB1L2, GLDC, GLI2, GLI3, GNG11, GNL3, GNPNAT1, GOLGA8A, GOLGA8B, GPAT3, GPATCH4, GPC3, GPC6, GPR150, GPR155, GPR68, GPRASP1, GPRC5A, GPRC5B, GPRC5C, GPT2, GPX3, GREM1, GREM2, GRHL1, GRPEL1, GRTP1, GSAP, GSC, GSTT2B, GTPBP4, GTSE1, GUCY1A1, GUCY1A2, GUCY1B1, GYS1, H1-10, H1-2, H2AC18, H2AC6, H2AX, H2BC12, H2BC21, H2BC4, H2BC5, H4C8, HACD1, HACD4, HAND2, HAS2, HASPIN, HBEGF, HCFC1R1, HCLS1, HCN2, HDAC5, HDAC9, HELLS, HES1, HILPDA, HIRIP3, HJURP, HMBS, HMCN1, HMGA2, HMGB2, HMMR, HMOX1, HOMER1, HOXA11, HOXA5, HRH1, HRK, HS3ST3A1, HSPA12B, HSPA2, HSPA5, HSPB7, HTRA3, HUNK, HYAL3, HYOU1, ICAM1, ICAM2, ID2, IER2, IFITM10, IFRD2, IGF2, IGF2BP3, IGFBP3, IGFBP7, IGFLR1, IL11RA, IL12A, IL13RA2, IL17RD, IL17RE, IL1R1, IL32, IL33R, IL4I1, IL7R, IMP4, IMPA2, INAFM2, INCENP, INHBA, INKA2, INPP4B, INSIG1, INSYN2B, IQGAP3, IRAK2, IRF2BPL, IRF4, IRS2, IRX1, IRX5, ISLR, ITGA1, ITGA2, ITGA3, ITGA5, ITGA6, ITGA7, ITGAE, ITGB8, ITIH5, ITPKB, ITPR1, JAG1, JAK3, JAM2, JUNB, JUP, KALRN, KCNAB2, KCNE4, KCNG1, KCNIP3, KCNJ12, KCNJ2, KCNK15, KCNK2, KCNK6, KCNQ3, KDELR3, KDM7A, KHK, KIAA0513, KIAA1755, KIF11, KIF13B, KIF15, KIF17, KIF18B, KIF20A, KIF24, KIF2C, KIF4A, KIF9, KIFC1, KIFC3, KLF2, KLF4, KLF9, KLHDC8B, KLHL35, KNL1, KREMEN1, KRT10, KRT18, KYNU, L1CAM, LAMA5, LAMC2, LCP1, LIF, LIG1, LIN7A, LIPE, LIPG, LMNB1, LNX1, LOXL2, LOXL4, LRIG3, LRP8, LRRC17, LRRC2, LRRC75A, LRRN4CL, LSAMP, LTBP4, LTV1, LURAP1, LXN, LY6K, LYNX1, LYPD5, MAF, MAFB, MAFF, MAMSTR, MAP2K6, MAP3K8, MAPK13, MARCHF4, MARCHF9, MARS2, MARVELD2, MASTL, MBNL3, MBOAT1, MBP, MCF2L, MCM4, MCM7, MCOLN2, MCOLN3, MCRIP2, MCTP1, MDFIC, MED29, MEGF6, MELK, MELTF, MESP2, MET, METTL1, MFAP4, MFSD2A, MGP, MICAL2, MISO1, MITF, MKI67, MLLT11, MLPH, MMP1, MMP11, MMP15, MMP2, MMP3, MN1, MND1, MNMIP1, MNS1, MPV17L2, MPZL3, MRGPRF, MRM1, MRPL17, MRPL23, MRPL52, MRTO4, MSTO1, MSX2, MT-ND1, MT1E, MTCL1, MTFP1, MTHFD2L, MTHFR, MTMR11, MTUS1, MX1, MX2, MXD3, MXRA5, MXRA8, MYBBP1A, MYBL2, MYH10, MYH15, MYLIP, MYLK, MYOZ2, N4BP2L1, NACAD, NAP1L3, NAT9, NCAM2, NCAPD2, NCAPG, NCAPG2, NCAPH, NCEH1, NCLN, NDC80, NDRG4, NDUFAF4, NEDD9, NEFL, NEIL3, NEK10, NEK2, NEURL1B, NFASC, NFE2L3, NFIB, NFKB2, NFKBIE, NHERF2, NHSL1, NHSL2, NHSL3, NIBAN2, NID2, NINJ1, NINJ2, NLN, NLRP10, NMNAT2, NOD1, NOL6, NOLC1, NOP16, NOP2, NPAS2, NPR1, NPR3, NPTXR, NQO1, NR1D2, NR2F1, NR4A1, NR4A3, NRCAM, NRP1, NRXN2, NT5DC2, NT5M, NTM, NTRK2, NUSAP1, NXPH4, NYNRIN, OGN, OIP5, OLFML2A, OMD, OMG, ORC1, OSR2, OSTM1, OTUD1, P2RX5, P2RX7, P2RY11, P3H2, P3H4, P4HA1, P4HA3, PAG1, PAIP2B, PALLD, PALM, PAM16, PANO1, PAPPA, PAPSS2, PAQR5, PAQR8, PARVB, PAX8, PBK, PBX1, PCBP3, PCDH18, PCDH9, PCDHB2, PCDHB3, PCDHGA4, PCDHGB2, PCLAF, PCNA, PDCD1LG2, PDE1C, PDGFA, PDGFC, PDGFD, PDGFRA, PDGFRL, PDK1, PDK4, PDLIM7, PDPN, PDXP, PECAM1, PER1, PER3, PFKFB4, PGAP4, PGF, PGGHG, PGK1, PGM5, PHF19, PHLDA2, PHYHD1, PIGW, PIK3C2B, PIM1, PITX2, PKDCC, PKIA, PKMYT1, PKN3, PLA2G2A, PLAUR, PLBD1, PLCD3, PLCE1, PLCL1, PLEKHA5, PLEKHG1, PLEKHG3, PLEKHG5, PLEKHN1, PLIN4, PLK4, PLOD1, PLOD2, PLPP1, PLTP, PLXDC1, PLXDC2, PLXNA2, PLXNA3, PLXNB3, PLXNC1, PMP22, PNMA8B, PNO1, PNP, PNPLA7, PODN, POFUT2, POLA1, POLD3, POLR1B, POLR1G, POLR3E, POLR3G, POLR3H, POLR3K, POSTN, POU2F2, POU6F1, PPAN, PPARGC1B, PPFIA3, PPIF, PPIL1, PPL, PPM1H, PPM1L, PPM1M, PPP1R3C, PPRC1, PRAG1, PRC1, PREB, PREX1, PRIM1, PRKAA2, PRKAR2B, PRKCH, PRMT1, PRNP, PRR5, PRR7, PRRX2, PRTFDC1, PSD3, PSIP1, PTGDS, PTGER2, PTGES, PTGFR, PTGFRN, PTGIR, PTGIS, PTGS1, PTGS2, PTHLH, PTPN1, PTPRD, PTPRF, PTPRR, PTPRU, PTRH2, PTS, PTX3, PUS7, PVR, PXDN, PXK, PXYLP1, PYCR1, PYCR3, QPCT, QPCTL, QSOX2, RAB15, RAB3B, RAB42, RACGAP1, RAD51AP1, RAD54L, RADIL, RAI14, RAI2, RAPGEF3, RARG, RARRES1, RASD1, RASSF2, RASSF4, RBL1, RBM47, RCAN1, RDH5, RECK, RELB, RELL1, RELT, REPS2, RETREG1, REV3L, RFLNB, RGMA, RGMB, RGS3, RGS4, RGS9, RHBDL2, RHOU, RIMS3, RIOX2, RIPOR2, RIPOR3, RMI1, RMI2, RNF144A, RNF182, RNF19B, ROR1, ROR2, RPF2, RPL22L1, RPP40, RPS6KA2, RPS6KA5, RRAD, RRM1, RRM2, RRP12, RRP9, RRS1, RSAD2, RTKN2, RTN4RL2, RUBCNL, RUNX2, S100A3, SACK1D, SARDH, SCARA5, SCARF1, SCCPDH, SCD, SCD5, SCG2, SCN1B, SCN9A, SCUBE2, SDC3, SDK1, SEC14L2, SEC61G, SECTM1, SELENOP, SEMA3D, SEMA5A, SEMA6C, SEMA7A, SERINC2, SERPINB2, SERPINB7, SERPINE1, SERPINF1, SETDB2, SFRP2, SGIP1, SGK1, SGO1, SH2B3, SH2D5, SH3BP5, SHB, SIGLEC15, SIM1, SIPA1L2, SIRPA, SKA1, SKA3, SLC16A2, SLC16A3, SLC16A6, SLC16A9, SLC17A7, SLC17A9, SLC19A2, SLC1A1, SLC1A2, SLC1A7, SLC22A3, SLC22A4, SLC25A22, SLC27A1, SLC27A3, SLC28A3, SLC2A1, SLC2A12, SLC2A6, SLC33A2, SLC35F2, SLC39A14, SLC40A1, SLC45A3, SLC46A1, SLC4A4, SLC6A17, SLC7A11, SLC7A5, SLC7A8, SLC8A1, SLC8B1, SLC9A5, SLC9A9, SLITRK4, SMAD9, SMAGP, SMIM3, SMTN, SMURF2, SNCG, SNED1, SNTB1, SNX22, SOCS1, SOCS3, SOD3, SORBS3, SORCS2, SOS1, SOX4, SPAG4, SPAG5, SPARC, SPATA13, SPC24, SPC25, SPHK1, SPIN4, SPMIP4, SPOCD1, SPON1, SPP1, SPRED3, SPRN, SPTLC3, SRGN, SRM, SRPX2, SSH2, SSR3, ST3GAL1, STAG3, STAT4, STC1, STC2, STEAP1, STEAP3, STEAP4, STIL, STMN1, STOM, STON2, STUM, STX1A, STXBP6, SULF1, SYNE2, SYNGR2, SYNPO, SYTL4, TACC3, TAF13, TAF9B, TAGLN, TAMALIN, TBX2, TCF19, TCF21, TCF4, TCF7L1, TCN2, TCP11L2, TEF, TENM4, TFB2M, TFPI2, TGFB2, TGFBI, TGFBR3, TGM2, THBD, THBS2, THBS3, THBS4, THRB, TIAM2, TICRR, TIMM8A, TINAGL1, TIPE1, TJP2, TK1, TLCD2, TLCD4, TM4SF1, TM7SF2, TMEFF1, TMEM100, TMEM106A, TMEM106C, TMEM132A, TMEM150A, TMEM150C, TMEM158, TMEM200B, TMEM217, TMEM240, TMEM35A, TMEM64, TMPO, TMSB15B, TMT1A, TMX4, TNFAIP3, TNFRSF10D, TNFRSF12A, TNFSF10, TNFSF9, TNIP1, TNNT3, TOMM40, TOMM5, TOP2A, TOX, TPD52, TPM1, TPM2, TPX2, TRANK1, TRIB2, TRIB3, TRIM16, TRIM59, TRIM67, TRMT6, TRMT61A, TRNP1, TRPC4, TSKS, TSLIG3A, TSLP, TSPAN11, TSPAN2, TTK, TTYH2, TUBA4A, TVP23C, TWIST1, TWIST2, TWNK, TXNDC16, TYMS, UBE2C, UBR7, UCHL1, UCK2, UCP2, UFSP1, ULBP2, ULBP3, UPP1, UQCC5, URB1, URB2, USP1, UXS1, VAX2, VEGFA, VEGFC, VEGFD, VEPH1, VGLL3, VIT, VSIR, VSTM2L, VSTM4, VWA5A, VWCE, VWF, WDR12, WDR3, WDR76, WEE1, WIPF1, WNK4, WNT5A, WNT5B, WWC1, XKR6, YPEL1, YRDC, ZBED3, ZBTB10, ZCCHC14, ZCCHC24, ZFHX2, ZFHX4, ZFP36, ZFP36L2, ZFPM2, ZNF229, ZNF239, ZNF365, ZNF367, ZNF385A, ZNF432, ZNF436, ZNF521, ZNF550, ZNF587B, ZNF692, ZNF704, ZNF814, ZNG1F, ZP1, ZSWIM4, ZWINT
